Source: Rummagene, which extracts columns of genes from supplementary tables. Genes are given as human symbols even where the study used another organism, and not in the table's order.

Genes (50): ACVR2A, AIG1, BRINP3, CALN1, CARMIL1, CDH9, CEP112, CSMD2, DOCK10, DSCAML1, FAM110B, FAM13A, FHIT, GABRA5, GABRB2, HSD17B12, INPP4B, KCNK1, KHDRBS2, MAGI3, MED12L, MMP16, MTUS2, NAALADL2, NETO1, NFIB, NPAS2, NYAP2, OLFM3, PATJ, PCDH17, PEX5L, PID1, PLXDC2, PPARGC1A, PRICKLE1, PTH2R, RGS20, SIPA1L2, SLC12A8, SLC2A13, SLC39A11, SLC9A9, SORL1, SPON1, TMEM132D, TSPAN5, WWOX, ZBTB20, ZFHX3
Column: 41421_2022_506_MOESM8_ESM.xlsx-Weighted_genes-Unnamed_61
Caption: and VGLL3 neuronal cell types were highly conserved in mammals (Fig. 4d; Supplementary Fig. **S7**)  Supplementary Table S7

Genes (50): ADAMTS19, ADGRL2, AIG1, ASTN2, ASXL3, CCDC85A, CDH2, CDHR3, CLSTN2, CNTN4, CRIM1, CSMD2, DPP10, EDIL3, EFNA5, ENOX1, EPHA5, FHIT, FUT9, GALNTL6, GPC6, GRID2, GRIP1, KCNT2, KCTD16, KHDRBS2, LARGE1, LIN7A, LSAMP, LUZP2, MAN2A1, MCTP1, NTM, OPCML, PDE3B, PDE4D, PEX5L, PRKCB, PTPRK, RUNX1T1, SHISA9, SLC2A13, SLC44A5, SLIT1, SNTG1, SPOCK1, STPG2, TMEM232, TMTC1, UNC5C
Column: 41421_2022_506_MOESM8_ESM.xlsx-Weighted_genes-Unnamed_62
Caption: and VGLL3 neuronal cell types were highly conserved in mammals (Fig. 4d; Supplementary Fig. **S7**)  Supplementary Table S7

Genes (50): ADGRV1, ARHGAP18, ARL15, ASXL3, CCDC91, COL19A1, CRIM1, CTNNA3, CUX1, DPH6, DTNA, ELAVL4, EPB41L3, FUT9, GABRA2, GABRB2, GABRG2, GLCCI1, HDAC9, HSD17B12, HTR2A, ITGA9, KCNQ3, KHDRBS3, KIF13A, KIF26B, LIN7A, LRRTM3, MAST4, MLIP, NECAB1, NPAS3, NR3C2, NRG1, PACRG, PIP4K2A, RIMS2, RNLS, ROBO1, SETBP1, SH3D19, SIPA1L2, SLC24A2, SLC9A9, ST6GAL2, TMEM232, TMEM65, TRPC4, TRPS1, TTC39C
Column: 41421_2022_506_MOESM8_ESM.xlsx-Weighted_genes-Unnamed_63
Caption: and VGLL3 neuronal cell types were highly conserved in mammals (Fig. 4d; Supplementary Fig. **S7**)  Supplementary Table S7

Genes (50): ATP2B2, BCL2, BICC1, BRINP2, CABP1, CACHD1, CADPS2, CDH10, CDKL5, CENPP, DNM3, DOK6, DTNA, ELMO1, EML6, EPHB1, FMN1, GPR137C, GRIP1, HECW1, HTR4, KCTD1, KHDRBS3, LRRK1, LSAMP, MAML3, MCTP1, MGAT5, MOB3B, NAALADL2, NDST3, NKAIN2, NLK, NOS1AP, PCSK2, PDE4B, PHACTR2, RAB3C, RFC3, RGS20, SGCD, SH3D19, SPARCL1, ST6GALNAC3, SV2B, TENM2, THRB, TRPC4, TSPAN5, WWOX
Column: 41421_2022_506_MOESM8_ESM.xlsx-Weighted_genes-Unnamed_64
Caption: and VGLL3 neuronal cell types were highly conserved in mammals (Fig. 4d; Supplementary Fig. **S7**)  Supplementary Table S7

Genes (50): ADCY8, ARHGEF28, ARID5B, B3GLCT, BRINP2, CCDC85A, CCDC91, CDH11, CLSTN2, COL19A1, CUX1, DDAH1, DPH6, DSCAML1, ELMO1, ENTREP2, FAM135B, FAM13C, FNBP1L, GABRA2, GLRA2, GLRA3, GRIK4, GRM3, HTR2C, KCNC2, LCORL, LPP, MAN2A1, MAST4, MCTP1, MGST1, PDZD2, PHACTR2, PHYHIPL, PLCG2, PPARG, RAB3C, RNF150, SDK1, SFMBT2, SNED1, SNTG2, ST6GALNAC3, STPG2, TBC1D1, TEAD1, TENM1, XYLT1, ZHX2
Column: 41421_2022_506_MOESM8_ESM.xlsx-Weighted_genes-Unnamed_65
Caption: and VGLL3 neuronal cell types were highly conserved in mammals (Fig. 4d; Supplementary Fig. **S7**)  Supplementary Table S7

Genes (50): ABLIM1, AFF1, AKAP13, ARAP2, ARID5B, ATP2B2, ATP6V1H, BACH2, BRINP1, CCDC3, CEMIP2, COL25A1, CSMD2, CUX1, DPH6, EML6, EPB41, ESRRG, FAM110B, FKBP5, GRM1, GRM7, HSD17B12, KCND2, KCNH1, KHDRBS3, MATN2, MMP16, MOXD1, MTUS2, NAALADL2, NFIA, NLK, NPAS2, PDZD2, PIP4K2A, RAB3C, RNF150, RPS6KA2, SEZ6L, SH3GL3, SLC24A2, SLC7A14, SLC9A9, SLIT1, SNED1, SV2B, TMTC1, WWOX, ZBTB20
Column: 41421_2022_506_MOESM8_ESM.xlsx-Weighted_genes-Unnamed_66
Caption: and VGLL3 neuronal cell types were highly conserved in mammals (Fig. 4d; Supplementary Fig. **S7**)  Supplementary Table S7

Genes (50): ARL15, CACHD1, CAMK4, CAMKMT, CCDC85A, CNTN4, CNTN5, DGKB, DNM3, DPP10, ENOX1, FAM13C, FHOD3, GRID2, GRIN2A, HSD17B12, KCNQ3, KHDRBS3, LARGE1, LINGO2, LRP1B, LSAMP, MMP16, NKAIN2, NRXN3, NYAP2, PALMD, PEX5L, PPM1L, PTPRD, RAB27B, RALYL, RFX3, RIMS2, ROBO2, SCN1A, SGCZ, SLC44A5, SLC4A4, SUGCT, SYN3, TENM2, TENM4, TIAM1, TRPC4, UNC5C, UNC5D, UPP2, XKR4, ZFPM2
Column: 41421_2022_506_MOESM8_ESM.xlsx-Weighted_genes-Unnamed_67
Caption: and VGLL3 neuronal cell types were highly conserved in mammals (Fig. 4d; Supplementary Fig. **S7**)  Supplementary Table S7

Genes (50): ADAMTSL3, AIG1, AKAP13, ASIC2, ATP2B2, BCL2, CCDC3, CDKL5, CEMIP2, CUX1, ELMO1, EPHA7, FHIP1A, FRMD5, FSTL4, GAB1, GALNT14, GPC6, HTR2A, ITGB8, ITPR1, KCNT2, LMO3, LMO4, MED12L, MMP16, MTUS2, NFIA, PDZRN4, PID1, PRELID2, PRKCB, RCAN2, RPS6KA2, SETBP1, SHISA9, SLIT1, SORCS3, SPATS2L, SPOCK1, ST6GAL2, SVEP1, TMEM132D, TMEM179, TRHDE, TSPAN5, UPP2, USP43, ZEB2, ZFHX3
Column: 41421_2022_506_MOESM8_ESM.xlsx-Weighted_genes-Unnamed_68
Caption: and VGLL3 neuronal cell types were highly conserved in mammals (Fig. 4d; Supplementary Fig. **S7**)  Supplementary Table S7

Genes (50): ACVR1, ANO4, ARHGEF28, BRINP1, CALN1, CCBE1, CDH4, CNTN4, DGKB, DGKG, DNER, DSCAML1, DTNA, EXT1, FAM110B, FHOD3, GRIK4, GRIN2A, GRIP1, IGSF21, ITGB8, KHDRBS3, LRP1B, MAN2A1, NECTIN3, P2RX7, PACRG, PCDH7, PDE1A, PDZRN4, PTPRD, PTPRO, RAI14, RALYL, RGS20, ROBO2, RPS6KA2, SDK1, SHISA9, SIDT1, SLC12A8, SLIT2, SNED1, SPOCK1, SRRM4, SYN3, TENM2, TENM4, UNC5C, UPP2
Column: 41421_2022_506_MOESM8_ESM.xlsx-Weighted_genes-Unnamed_69
Caption: and VGLL3 neuronal cell types were highly conserved in mammals (Fig. 4d; Supplementary Fig. **S7**)  Supplementary Table S7

Genes (50): ARHGAP10, ASXL3, BACH2, BCL2, CEP112, CLSTN2, CRIM1, CYP7B1, DGKB, DNAH6, DNER, DPH6, EXT1, FHIT, GAB2, GLCCI1, GRIA4, ITPR1, KCNK1, KCNT2, LCORL, LPP, MAGI3, MAML3, MAN2A1, NAALADL2, NECAB1, NECTIN3, NPAS2, PATJ, PCDH15, PCDH17, PIP4K2A, PKNOX2, PLPPR1, PRICKLE1, RIMS2, RNF150, RNLS, SLC24A3, SPOCK1, SRGAP1, SUSD4, TENM2, TENM3, THRB, TMEM117, TMTC1, ZEB1, ZHX2
Column: 41421_2022_506_MOESM8_ESM.xlsx-Weighted_genes-Unnamed_70
Caption: and VGLL3 neuronal cell types were highly conserved in mammals (Fig. 4d; Supplementary Fig. **S7**)  Supplementary Table S7

Genes (50): ABLIM1, BCL2, CACNA1A, CALN1, CDH18, CDH9, CHRM3, CNTN4, CTNNA3, DGKB, DNAH6, DOCK4, EPHA4, ESRRG, FHIT, FRMPD4, FSTL4, GABRA2, GALNT13, GNAL, GRM1, IL1RAPL1, KCNQ5, LDB2, LRRTM3, MEIS2, MOXD1, NTM, OPRM1, PATJ, PCDH15, PCSK2, PKNOX2, PLXDC2, PTGER3, PTH2R, PTPN13, PTPRK, RFC3, ROBO2, SH3D19, SHC3, SLC16A10, SLC4A4, ST6GALNAC5, THRB, TMEM132D, TTC39C, UPP2, ZEB1
Column: 41421_2022_506_MOESM8_ESM.xlsx-Weighted_genes-Unnamed_71
Caption: and VGLL3 neuronal cell types were highly conserved in mammals (Fig. 4d; Supplementary Fig. **S7**)  Supplementary Table S7

Genes (50): BRINP3, CDH18, CNTN4, DGKB, DGKH, DOK6, DPP10, ENOX1, EPHA4, GABRB2, GALNTL6, GPC5, GPC6, GRIN2A, GRM1, GRM7, GULP1, HECW1, HS6ST3, KCND2, KCNH7, KCTD16, LDLRAD4, LINGO2, LRP1B, LSAMP, MTUS2, NCAM2, NECAB1, NKAIN2, NRXN3, NTRK2, PCDH7, PCSK2, PDE3B, PEX5L, PLCB1, PLCL1, ROBO1, SIDT1, SLC44A5, SLC4A4, SOX5, SPOCK3, ST6GAL2, ST6GALNAC3, TMEFF2, UNC5D, WWOX, ZFHX3
Column: 41421_2022_506_MOESM8_ESM.xlsx-Weighted_genes-Unnamed_72
Caption: and VGLL3 neuronal cell types were highly conserved in mammals (Fig. 4d; Supplementary Fig. **S7**)  Supplementary Table S7

Genes (50): AIG1, ANO4, ARID5B, ARNT2, ATP6V1H, BACH2, CCDC91, CDH12, CDH2, CEMIP2, CEP112, CRIM1, CSMD2, CUX1, DNER, DOK5, FAM110B, FLRT2, FRMD5, GABRG2, GPR137C, GRIP1, HDAC9, HSD17B12, HYCC1, KCNT2, LRFN5, MGAT5, MTUS2, NEDD4L, NLK, NPAS2, PACRG, PRICKLE1, PRKCA, RALYL, RASGRF1, RPS6KA2, SEZ6L, SHC3, SLC24A3, SRRM4, SV2B, TEAD1, TMTC1, TNR, TRPS1, TSPAN5, TTC39C, UBASH3B
Column: 41421_2022_506_MOESM8_ESM.xlsx-Weighted_genes-Unnamed_73
Caption: and VGLL3 neuronal cell types were highly conserved in mammals (Fig. 4d; Supplementary Fig. **S7**)  Supplementary Table S7

Genes (50): ACVR1, ARAP2, ASXL3, ATP6V1H, BCL2, BRINP2, BRINP3, CACHD1, CACNG3, CCDC85A, CSMD2, CYP7B1, DGKH, DPH6, DPP10, DTNA, EDIL3, ESRRG, FAM110B, FAM13A, FOXO1, GABRG2, GRM1, GRM7, HIVEP3, INPP4B, KCND2, KCTD1, LUZP2, MAST4, MED12L, MGST1, NFIA, NOS1AP, NR3C2, NTM, PLXDC2, PPFIBP1, RAB3C, RALYL, RIT2, ROBO1, ROBO2, SH3D19, SPOCK3, SRRM4, TBC1D1, TENM2, TMEM117, UPP2
Column: 41421_2022_506_MOESM8_ESM.xlsx-Weighted_genes-Unnamed_74
Caption: and VGLL3 neuronal cell types were highly conserved in mammals (Fig. 4d; Supplementary Fig. **S7**)  Supplementary Table S7

Genes (50): ACVR2A, ARHGEF28, CDH10, CDH18, CNTN5, CRIM1, DNM3, DOCK4, EML6, ERBB4, FOXO1, GRID2, GRK3, GRM7, IL1RAPL1, KCNN2, KCNQ3, KCNQ5, LARGE1, LDB2, LINGO2, LMO3, LRP1B, LSAMP, MCTP1, NCAM2, NTRK2, OPCML, PCDH15, PCSK2, PDE4D, PEX5L, PLCB1, PPM1L, PTGER3, PTPRD, RAB3C, RALYL, RGS17, RIMS2, ROBO1, ROBO2, RPS6KA2, SGCZ, SIDT1, ST6GALNAC5, TMEM132D, WWOX, XKR4, ZEB2
Column: 41421_2022_506_MOESM8_ESM.xlsx-Weighted_genes-Unnamed_75
Caption: and VGLL3 neuronal cell types were highly conserved in mammals (Fig. 4d; Supplementary Fig. **S7**)  Supplementary Table S7

Genes (50): AFF2, ARHGEF28, ARL15, BRINP3, CACNG3, CARMIL1, CDH13, CDH9, CENPP, CNTN4, CNTN5, COL19A1, DOK6, EDIL3, ENTREP2, EPB41L3, FRAS1, GABRB2, GNAL, GREB1L, HIVEP3, KCNQ5, KCTD16, LDLRAD4, MAST4, NR3C2, OSBPL10, PDE3B, PIP5K1B, PLXNA4, PTGER3, RASGRF2, RFX3, RGS20, RPS6KA5, SH3D19, SLC4A4, SPOCK3, ST6GALNAC3, ST6GALNAC5, TBC1D4, TGFBR3, TMEM132D, TPD52L1, TRPC4, TRPM3, TRPS1, UNC5D, ZBTB20, ZFHX3
Column: 41421_2022_506_MOESM8_ESM.xlsx-Weighted_genes-Unnamed_76
Caption: and VGLL3 neuronal cell types were highly conserved in mammals (Fig. 4d; Supplementary Fig. **S7**)  Supplementary Table S7

Genes (50): ADGRL2, AIG1, ALDH1A2, ARHGEF28, ARID5B, ASTN2, CALN1, CCDC91, CDH18, CLSTN2, DAB1, DENND2A, DGKG, DSCAM, DSCAML1, ENOX1, EPB41L2, EXT1, FCHSD2, FSTL4, GABRG3, GAREM1, GLCCI1, HS3ST5, KCNT2, NFIA, NFIB, NRXN3, NTM, OPCML, PACRG, PCDH15, PDE3B, PDZRN4, PHACTR2, PLXDC2, PRKCB, ROBO2, SEZ6L, SH3D19, SHISA9, SLC35F1, SLC35F3, SLIT1, SOX5, SRGAP1, SYN3, TENM3, TMEM232, TRPC5
Column: 41421_2022_506_MOESM8_ESM.xlsx-Weighted_genes-Unnamed_77
Caption: and VGLL3 neuronal cell types were highly conserved in mammals (Fig. 4d; Supplementary Fig. **S7**)  Supplementary Table S7

Genes (50): ACVR1, ANO4, ATP2B2, ATP8B4, CACNA1E, CACNG3, CRIM1, CUX1, DGKH, DNM3, DOCK4, DSCAML1, DTNA, EPHA6, FAT3, FIGN, FSTL4, GABRG3, GNAL, GPR137C, GULP1, HCN1, HIVEP3, HSD17B12, KIRREL3, MGAT5, MYRIP, NELL1, NKAIN2, NKAIN3, NOS1AP, PCDH15, RASGRF2, RGS17, RIMS2, SEZ6L, SFMBT2, SGCZ, SHISA9, SIDT1, SIPA1L2, SLIT1, SPOCK3, SPON1, ST6GALNAC3, SV2B, TMEM117, TNR, TSPAN5, UNC5C
Column: 41421_2022_506_MOESM8_ESM.xlsx-Weighted_genes-Unnamed_78
Caption: and VGLL3 neuronal cell types were highly conserved in mammals (Fig. 4d; Supplementary Fig. **S7**)  Supplementary Table S7

Genes (50): ADCY8, ARID5B, ATP2B2, BACH2, BRINP3, CARMIL1, CCDC85A, CCDC91, CDH10, CSMD2, DSCAML1, ENOX1, EPHA4, FAM110B, GPR137C, INPP4B, KCNQ3, KCTD1, KHDRBS2, KHDRBS3, LCORL, LRRTM3, LSAMP, LUZP2, MAGI3, NAALADL2, NPAS3, PACRG, PCDH7, PDE3B, PHYHIPL, PLCB1, PLXDC2, PRICKLE1, PRKG1, RCAN2, RORA, RUNX1T1, SCN9A, SETBP1, SIDT1, SLC26A4, SLC44A5, SLC9A9, SNTG1, SPOCK1, SPOCK3, SRRM4, TRPM3, UNC5D
Column: 41421_2022_506_MOESM8_ESM.xlsx-Weighted_genes-Unnamed_79
Caption: and VGLL3 neuronal cell types were highly conserved in mammals (Fig. 4d; Supplementary Fig. **S7**)  Supplementary Table S7

Genes (50): ANO4, ARID5B, ATP8B4, BCL2, CALN1, CRADD, DNM3, DPH6, DSCAML1, EGF, ELMO1, EML6, ERBB4, ESRRG, FAM13C, GAB2, GRIA4, GRIP1, HDAC9, HECW1, LCORL, LPP, MAGI3, MAML2, MAML3, MAST4, NAALADL2, NIPAL2, NPAS3, PACRG, PDZRN3, PIP4K2A, PKNOX2, PRKG1, RALYL, RORA, SH3GL3, SIPA1L2, SLC7A14, SNED1, SUGCT, TBC1D4, TEAD1, TMEM232, TNR, UNC13C, WWOX, XYLT1, ZBTB20, ZEB2
Column: 41421_2022_506_MOESM8_ESM.xlsx-Weighted_genes-Unnamed_80
Caption: and VGLL3 neuronal cell types were highly conserved in mammals (Fig. 4d; Supplementary Fig. **S7**)  Supplementary Table S7

Genes (50): ADAMTS19, ADCY2, ASIC2, ATP10A, CDH12, CHRM2, CHRM3, CPNE4, CUX2, DPP10, DSCAM, ENOX1, FMN1, FRMD5, FSTL4, GAB1, GABRB2, GABRG3, GALNTL6, GNB4, GRIA4, HS3ST4, KCNC2, KCNQ5, KCTD16, LRMDA, LRP1B, LSAMP, MMP16, NKAIN2, NTNG2, NWD2, PDE1A, PTPRK, RBMS1, RGS12, RXFP1, SAMD5, SATB2, SEMA6D, SFMBT2, SORCS3, SOX5, SPOCK3, SYNPR, TENM2, TMEM132D, TRHDE, TRPC5, UNC5D
Column: 41421_2022_506_MOESM8_ESM.xlsx-Weighted_genes-Unnamed_81
Caption: and VGLL3 neuronal cell types were highly conserved in mammals (Fig. 4d; Supplementary Fig. **S7**)  Supplementary Table S7

Genes (50): ALCAM, CABP1, CACNA1A, CDH10, CNTN5, DSCAM, EPHA5, FAT3, FRAS1, FRMD5, FSTL4, GABRB2, GABRG3, GPR158, GRM7, HS6ST3, IL1RAPL1, INPP4B, KCNH7, KCNQ5, KLF12, LINGO2, LMO3, LRP1B, LSAMP, MEF2C, NCALD, NCAM2, NEDD4L, NKAIN2, NRG1, NRXN3, NTRK2, NWD2, OPCML, PDE10A, PDE4D, PDZD2, PEX5L, PLCB1, PLCL1, PTPRD, PTPRK, RGS6, RGS7, RIMS2, SORCS1, ST6GALNAC5, THRB, TSPAN5
Column: 41421_2022_506_MOESM8_ESM.xlsx-Weighted_genes-Unnamed_82
Caption: and VGLL3 neuronal cell types were highly conserved in mammals (Fig. 4d; Supplementary Fig. **S7**)  Supplementary Table S7

Genes (50): ADAM12, ADRA1A, AFF2, ALCAM, CDH13, CHRM3, CMTM8, COL11A1, COL25A1, CTBP2, DOCK10, EDIL3, ESR1, GABRG3, GALNTL6, GRIK4, HS6ST2, IL1RAP, KCNQ5, L3MBTL4, LAMA3, LSAMP, MEPE, MOXD1, MYO16, NFIB, NKAIN2, NKAIN3, NRG1, NTNG1, OTOF, PARD3, PCDH17, PCSK5, PDE10A, PIP5K1B, PLCB1, PLCG2, POSTN, PRKG1, SLC24A3, SLC35F4, SUSD4, TANC1, TENM3, TIAM1, TMEM163, TMTC1, UNC5D, ZFPM2
Column: 41421_2022_506_MOESM8_ESM.xlsx-Weighted_genes-Unnamed_83
Caption: and VGLL3 neuronal cell types were highly conserved in mammals (Fig. 4d; Supplementary Fig. **S7**)  Supplementary Table S7

Genes (50): ADCY2, ASTN2, BCL11A, CACNA1A, CADPS2, CCBE1, CCDC85A, CDH11, CDHR3, CLSTN2, CPNE4, DSCAML1, ELAVL4, GHR, GPC5, GPR158, GRIK3, GRIN3A, GRM3, GRM8, HS3ST2, KCNAB1, KCNH7, KIRREL3, KLHL32, LDB2, NELL1, NRG1, NYAP2, PDZRN3, PID1, POU6F2, PRKCB, PRKD1, PTPRT, ROBO2, RORB, RXFP1, SLC24A2, SLC35F3, SNTG1, SORCS1, STARD13, TBC1D1, TLL1, TMTC1, TOX, TSHZ3, UNC13C, VSNL1
Column: 41421_2022_506_MOESM8_ESM.xlsx-Weighted_genes-Unnamed_84
Caption: and VGLL3 neuronal cell types were highly conserved in mammals (Fig. 4d; Supplementary Fig. **S7**)  Supplementary Table S7

Genes (50): ADAMTS3, ADCY2, ARNT2, ASIC2, ASTN2, CADPS2, CDH18, COL26A1, CPNE4, CPNE8, DLC1, DPP10, EPHA5, EPHA7, FCHSD2, FLRT2, FMN1, GALNTL6, GDA, GRIP1, HCN1, HECW1, KCNH5, KHDRBS2, LMO3, LRP1B, MCTP1, MGST1, MYRIP, NKAIN2, NRG1, OPCML, OPRM1, OSBPL10, PDE1C, PDE4B, PDE4D, PEX5L, PHACTR2, PLCB1, PPFIBP1, PRKG1, RALYL, RGS6, RIMS2, SOX5, SV2B, SYNDIG1, TCERG1L, VWC2
Column: 41421_2022_506_MOESM8_ESM.xlsx-Weighted_genes-Unnamed_85
Caption: and VGLL3 neuronal cell types were highly conserved in mammals (Fig. 4d; Supplementary Fig. **S7**)  Supplementary Table S7

Genes (50): ADAMTS3, CADPS2, CDH18, CDH8, CPNE4, EDIL3, EPHA4, EPHA5, FAM110B, FAM13A, FAT3, FCHSD2, GABRA2, GRID2, KCND2, KCNN2, KCNQ5, KCTD8, KHDRBS2, LARGE1, LDB2, LRP1B, LSAMP, NCAM2, NDST3, NECAB1, NKAIN2, NKAIN3, NPAS3, NR3C2, NRXN3, OPCML, PCDH15, PDE4D, PLCG2, PTPRD, RAB27B, RGS7, RNF150, ROBO1, SETBP1, SGCZ, SLC44A5, SNTG1, ST6GALNAC3, ST6GALNAC5, TIAM1, TMEM179, TRPM3, TSPAN5
Column: 41421_2022_506_MOESM8_ESM.xlsx-Weighted_genes-Unnamed_86
Caption: and VGLL3 neuronal cell types were highly conserved in mammals (Fig. 4d; Supplementary Fig. **S7**)  Supplementary Table S7

Genes (50): ACVR2A, ASTN2, CALN1, CDKL5, CEP112, DAB1, DGKG, DNM3, DSCAM, ENOX1, ENTREP2, FHIP1A, GABRA2, GALNTL6, GDA, GRID2, GRIP1, GRM7, HCN1, HDAC9, HIVEP3, IL1RAPL1, INPP4B, LINGO2, LMO3, LRFN5, LRP1B, MAN2A1, MATN2, NEDD4L, NFIA, OPCML, PCSK2, PLCB1, PRKG1, PTPRD, PTPRK, PTPRO, RAB3C, RASGRF2, RIMS2, ROBO2, SH3GL3, SLC35F1, SPOCK1, TENM2, TENM3, TMEM232, UNC5C, WWOX
Column: 41421_2022_506_MOESM8_ESM.xlsx-Weighted_genes-Unnamed_87
Caption: and VGLL3 neuronal cell types were highly conserved in mammals (Fig. 4d; Supplementary Fig. **S7**)  Supplementary Table S7

Genes (50): ADCY2, AKAP13, CHST11, CNTN4, CPNE4, DPP10, FCHSD2, FHIT, FRMD5, GALNTL6, GRIP1, GRK3, HCN1, HECW1, INPP4B, KHDRBS2, LARGE1, LRP1B, LSAMP, MMP16, MTUS2, NECAB1, NFIA, NOS1AP, NTRK2, OPCML, PDZRN3, PDZRN4, PID1, PLCB1, PRKCB, PTPRD, PTPRK, RIMS2, RORA, RPS6KA2, SFMBT2, SHISA9, SLC2A13, SLC39A11, SORCS3, SOX5, SPOCK1, TENM3, THRB, TMEM163, UNC5C, XKR4, XYLT1, ZEB2
Column: 41421_2022_506_MOESM8_ESM.xlsx-Weighted_genes-Unnamed_88
Caption: and VGLL3 neuronal cell types were highly conserved in mammals (Fig. 4d; Supplementary Fig. **S7**)  Supplementary Table S7

Genes (50): CACNA1E, CALN1, CDH18, DAB1, DNM3, DOK6, DPP10, DSCAM, DSCAML1, FRMPD4, FUT9, GAREM1, GRIA4, GRID2, GRIP1, GRM7, HECW1, IL1RAPL1, KCNC2, KCNQ3, KHDRBS2, LARGE1, LDLRAD4, LRP1B, LSAMP, NCAM2, NFIB, NKAIN2, NTRK2, OPCML, PCDH7, PDE4D, PLXDC2, PLXNA4, PRKG1, PTPRD, RIMS2, ROBO2, RUNX1T1, SETBP1, SH3GL3, SHISA9, SLC2A13, SLIT3, SNTG1, SOX5, TENM2, TENM3, UNC5D, XKR4
Column: 41421_2022_506_MOESM8_ESM.xlsx-Weighted_genes-Unnamed_89
Caption: and VGLL3 neuronal cell types were highly conserved in mammals (Fig. 4d; Supplementary Fig. **S7**)  Supplementary Table S7

Genes (50): ARL15, CACNA1A, CDH18, CDH9, CNTN5, DOCK4, DSCAM, EPHA5, GALNTL6, GRID2, GRIN2A, GRM7, IL1RAPL1, KCNH7, KCNQ5, KCTD16, KCTD8, LDB2, LINGO2, LMO3, LRP1B, LSAMP, NCAM2, NECAB1, NKAIN2, NKAIN3, NPAS3, NRG1, NRXN3, OPCML, PCDH7, PDE1A, PDE4B, PDE4D, PLCB1, PRKG1, PTPRD, PTPRK, RALYL, RGS6, RGS7, RIMS2, SGCZ, ST6GALNAC5, TENM2, TIAM1, TMEFF2, TRPM3, XKR4, ZFPM2
Column: 41421_2022_506_MOESM8_ESM.xlsx-Weighted_genes-Unnamed_90
Caption: and VGLL3 neuronal cell types were highly conserved in mammals (Fig. 4d; Supplementary Fig. **S7**)  Supplementary Table S7

Genes (50): ABLIM1, ATP6V1H, CACNA1A, CACNA1E, CALN1, CDH13, CDH18, CDH9, CHRM3, CNTN4, CNTN5, COL25A1, DGKB, EDIL3, EPHA6, FRMPD4, GALNT13, GPC5, GREB1L, GRIN2A, IL1RAPL1, KCNQ5, KIRREL3, LRP1B, LSAMP, MEIS2, NCAM2, NKAIN3, NTM, PCDH15, PCDH7, PDE1A, PTPRD, PTPRK, RASGRF2, RGS7, ROBO1, ROBO2, RPS6KA2, SEMA5A, SGCD, SGCZ, SHISA9, SLC35F3, ST6GALNAC5, SYN3, TENM4, TIAM1, UPP2, ZFPM2
Column: 41421_2022_506_MOESM8_ESM.xlsx-Weighted_genes-Unnamed_91
Caption: and VGLL3 neuronal cell types were highly conserved in mammals (Fig. 4d; Supplementary Fig. **S7**)  Supplementary Table S7

Genes (50): ACVR1C, ADCY8, ARHGAP6, ARID5B, ARNT2, ASXL3, BCL2, CALN1, CCDC3, CHRM2, DGKB, DGKG, DNAH6, DOCK10, DOK5, EXT1, FAT4, FKBP5, FRAS1, FRMD5, GALNT13, HHAT, KCNC2, KCNH1, KCNK1, KIRREL3, LPP, MAML3, MAST4, MATN2, MGAT5, NDST3, NETO1, NFIB, PID1, PRR16, PTPRO, RAI14, SDK1, SEMA3D, SEMA5A, SLC24A3, SLC7A14, SORCS3, SPOCK1, TBC1D1, TENM1, TMTC1, TTC39C, UNC5D
Column: 41421_2022_506_MOESM8_ESM.xlsx-Weighted_genes-Unnamed_92
Caption: and VGLL3 neuronal cell types were highly conserved in mammals (Fig. 4d; Supplementary Fig. **S7**)  Supplementary Table S7

Genes (50): BRINP3, CACNA1A, CALN1, CCDC3, CDH9, CHRM3, CLSTN2, CNTN5, DNER, EPB41L2, EPHA3, EPHA5, FUT9, GALNT13, GNAL, GRM1, GRM7, HHAT, HS6ST3, HTR2A, IL1RAPL1, ITGB8, KCNC2, KCNH1, KCNH7, KIRREL3, LINGO2, MAML3, MEF2C, MOXD1, MPPED2, NCALD, NEDD4L, NKAIN2, NRXN3, PDE4B, PDZD2, PTPRZ1, RGS6, SEMA5B, SGCZ, SLC16A10, SLC24A3, SLC4A4, SLC9A9, SORL1, TBC1D1, TRPM3, TRPS1, VWC2
Column: 41421_2022_506_MOESM8_ESM.xlsx-Weighted_genes-Unnamed_93
Caption: and VGLL3 neuronal cell types were highly conserved in mammals (Fig. 4d; Supplementary Fig. **S7**)  Supplementary Table S7

Genes (50): ANKRD29, ARHGAP6, BDNF, CDH13, CHRM3, COL25A1, DGKG, FAT4, FKBP5, FRAS1, GABRB2, GNAL, GPC6, HTR2A, IGF2BP3, KCNH7, KCTD8, LAMA3, LDLRAD3, LRRK1, MATN2, MEIS2, MOXD1, MPP7, NFIB, NKAIN3, PARD3, PDZD2, PELI2, PLCL1, PTPRZ1, RCAN2, RPS6KA2, SEMA3D, SEMA5A, SEMA5B, SLC12A8, SLC16A10, SLC24A3, SLC35F3, SLC7A2, SORL1, TG, TGFBR3, TMEM117, TMEM132D, TRPM3, VAV3, XYLT1, ZEB1
Column: 41421_2022_506_MOESM8_ESM.xlsx-Weighted_genes-Unnamed_94
Caption: and VGLL3 neuronal cell types were highly conserved in mammals (Fig. 4d; Supplementary Fig. **S7**)  Supplementary Table S7

Genes (50): ACVR1, AFF2, ARHGAP10, ARHGAP18, ARHGAP6, ATP8B4, BACH2, CCBE1, CDH12, CDH13, CEMIP2, COL25A1, COL4A1, COL4A2, CRIM1, DCC, DGKG, DOCK10, DOCK11, DOK5, EPB41, FAM110B, FHOD3, FIGN, HS6ST2, ITGA8, ITGA9, KCNC2, KCTD8, LDB2, LUZP2, MAN2A1, MID1, MOXD1, NKAIN3, NPAS2, PARD3, PRAG1, PRICKLE1, PTPRO, SLC24A2, SLC7A2, SLIT2, SPOCK3, SPON1, TACR3, TBC1D4, TGFBR3, THSD7A, VWC2
Column: 41421_2022_506_MOESM8_ESM.xlsx-Weighted_genes-Unnamed_95
Caption: and VGLL3 neuronal cell types were highly conserved in mammals (Fig. 4d; Supplementary Fig. **S7**)  Supplementary Table S7

Genes (50): ADCY8, ARHGAP6, CBLN2, CCDC3, CHRM3, CLSTN2, COL25A1, DNAH6, DOCK10, EDIL3, EPB41L2, FAM110B, FIGN, FOXO1, FRAS1, GALNT13, GNAL, HHAT, INPP4B, ITGB8, KCNC2, LAMA3, LUZP2, MEIS2, MOXD1, PARD3, PLPPR1, PRR16, PTPRZ1, RCAN2, RPS6KA5, SEMA3D, SEMA5A, SGCZ, SLC16A10, SLC24A3, SLC24A4, SLC35F3, SLC7A14, SLC7A2, SLIT2, SNED1, TG, TGFBR3, TIAM1, UNC13C, UNC5D, VAV3, ZBTB20, ZEB1
Column: 41421_2022_506_MOESM8_ESM.xlsx-Weighted_genes-Unnamed_96
Caption: and VGLL3 neuronal cell types were highly conserved in mammals (Fig. 4d; Supplementary Fig. **S7**)  Supplementary Table S7

Genes (50): ANO4, ARHGAP6, CCBE1, CDH13, CDH9, CHRM3, CNTN4, COL25A1, DCC, DGKB, DOCK4, EDIL3, EPHA6, FSTL4, GRIP1, GRM1, KCNC2, KIRREL3, LDB2, LRP1B, LSAMP, LUZP2, MEIS2, NKAIN3, PARD3, PCDH15, PCDH7, PTPRK, PTPRO, RASGRF2, RGS7, ROBO2, RORA, RPS6KA2, SEMA3D, SEMA5A, SGCZ, SHISA9, SLC24A3, SLC35F3, SLIT2, SLIT3, SNED1, SPOCK3, SPON1, ST6GALNAC5, TACR3, TENM1, ZBTB20, ZFPM2
Column: 41421_2022_506_MOESM8_ESM.xlsx-Weighted_genes-Unnamed_97
Caption: and VGLL3 neuronal cell types were highly conserved in mammals (Fig. 4d; Supplementary Fig. **S7**)  Supplementary Table S7

Genes (50): ALCAM, ANO3, ASIC2, ATP8B1, CDH20, CNTN4, COBLL1, CPNE4, CUX2, DCC, DLC1, EPHA7, FLRT2, FRMD3, GAB1, GALNT13, GRM3, GULP1, HTR2C, ITGA9, KCNH1, KCNH5, KCNH7, KCNK2, LDB2, MGAT4C, MYO16, MYRIP, NKAIN3, NXPH1, OCA2, PARP8, PDZRN4, PLCH1, PTCHD4, RASGEF1C, RGS6, SEMA3A, SFMBT2, SNTG1, TCERG1L, THSD4, TMEM232, TOX, TRHDE, TRMT9B, TRPC5, TSHZ2, UNC13C, UTRN
Column: 41421_2022_506_MOESM8_ESM.xlsx-Weighted_genes-Unnamed_98
Caption: and VGLL3 neuronal cell types were highly conserved in mammals (Fig. 4d; Supplementary Fig. **S7**)  Supplementary Table S7

Genes (50): ALCAM, ASIC2, CCDC85A, CDH11, CDH12, CDH20, CHRM3, COL26A1, CPNE4, CUX2, EPHA3, EPHA6, FAT3, FLRT2, FMN1, FRMD6, FUT9, GLRA2, GPC6, GULP1, HDAC9, HS6ST3, LDLRAD4, MLIP, MYO16, NCALD, NKAIN2, PARP8, PDE1C, PHACTR2, PRKG1, PRKG2, PTPRT, RGS6, RSPO2, SATB2, SHROOM3, SLIT2, SORCS1, SORCS3, SORL1, SOX5, SPARCL1, SRRM4, ST6GALNAC5, TCERG1L, TRPS1, TTC6, UNC5D, UTRN
Column: 41421_2022_506_MOESM8_ESM.xlsx-Weighted_genes-Unnamed_99
Caption: and VGLL3 neuronal cell types were highly conserved in mammals (Fig. 4d; Supplementary Fig. **S7**)  Supplementary Table S7

Genes (50): ACVR1, AKAP13, CAPN8, CCBE1, CCDC85A, CDH7, DCC, EFNA5, EGF, FIGN, FNBP1L, GPC5, GRIK4, IGSF21, IL1RAP, KCTD8, L3MBTL4, LAMA3, LDLRAD3, LGR5, LHFPL3, LUZP2, LYPD6B, MEIS2, MGAT4C, MID1, MYO16, NKAIN3, NPFFR2, PDZRN3, PDZRN4, PRSS12, RGS17, RIT2, SCN11A, SEMA5A, SFMBT2, SIPA1L2, SLC35F4, SLC9A9, SLIT2, SPON1, STAC, SYNPR, TACR3, TGFBR3, TRPC4, TSHZ2, VWC2, WLS
Column: 41421_2022_506_MOESM8_ESM.xlsx-Weighted_genes-Unnamed_100
Caption: and VGLL3 neuronal cell types were highly conserved in mammals (Fig. 4d; Supplementary Fig. **S7**)  Supplementary Table S7

Genes (50): ACOT11, ADAMTSL1, AKAP13, ARHGAP18, ARHGAP6, CADPS2, CDH7, COL25A1, DCBLD1, DENND2A, ETV1, FAM110B, FIGN, FLRT2, FOXO1, GALNT13, GLRA3, GREB1L, GRK3, IL1RAPL2, KCTD8, LDB2, LGR5, LHFPL3, LIN7A, MAN2A1, MATN2, NHS, NKAIN3, NPFFR2, OPRM1, PALMD, PARD3, PCDH15, POSTN, PRSS12, RAB27B, RIT2, SCN11A, SEMA3C, SEMA5A, SLC24A4, SLC44A5, SLIT3, ST3GAL6, STAC, SYNPR, THSD7B, TMEM132C, WLS
Column: 41421_2022_506_MOESM8_ESM.xlsx-Weighted_genes-Unnamed_101
Caption: and VGLL3 neuronal cell types were highly conserved in mammals (Fig. 4d; Supplementary Fig. **S7**)  Supplementary Table S7

Genes (50): ADGRL2, ANO4, CACNA1E, CDH12, CDH13, DCC, DNM3, DOCK4, DSCAML1, EDIL3, ELMO1, ENOX1, EPHA5, FIGN, GABRG3, GAREM1, IL1RAPL1, KCND2, KCNQ5, KIRREL3, LHFPL3, LRP1B, LRRTM3, LSAMP, LUZP2, MAN2A1, MEIS2, MGAT4C, NCAM2, NKAIN2, NPAS3, NRG1, NTM, PDE4B, PDE4D, PEX5L, PRSS12, PTPRD, PTPRK, ROBO1, SGCZ, SH3GL3, SLIT2, SPOCK1, ST6GALNAC3, UNC5C, VCAN, ZBTB20, ZEB2, ZFPM2
Column: 41421_2022_506_MOESM8_ESM.xlsx-Weighted_genes-Unnamed_102
Caption: and VGLL3 neuronal cell types were highly conserved in mammals (Fig. 4d; Supplementary Fig. **S7**)  Supplementary Table S7

Genes (50): ANO3, CDH18, CLSTN2, CMSS1, CNTN5, CSMD2, DOK6, DTNA, EPHA6, FIGN, GAB2, GABRB2, GPC6, GRIP1, HSD17B12, IL1RAPL2, KCND2, KCNH7, KCTD8, LDB2, LRP1B, LSAMP, MAN2A1, NCAM2, NECAB1, NELL1, NKAIN3, NPAS3, PCDH15, PDE1A, PDE4D, PEX5L, PRKG1, PTPRD, RAB27B, RIMS2, SGCZ, SLC44A5, SNTG1, SPOCK3, ST6GALNAC5, SYNPR, TENM2, TENM4, TMEM117, TOX, TSHZ2, UNC5C, ZEB2, ZFPM2
Column: 41421_2022_506_MOESM8_ESM.xlsx-Weighted_genes-Unnamed_103
Caption: and VGLL3 neuronal cell types were highly conserved in mammals (Fig. 4d; Supplementary Fig. **S7**)  Supplementary Table S7

Genes (50): ADAMTSL1, ADCY2, AFF2, ANKFN1, ARHGAP29, ARHGAP6, ASIC2, CPNE4, CPNE8, DCSTAMP, DGKG, DOCK10, DOK5, EGLN3, EPS8, FAM13A, FIGN, GALNTL6, GLRA2, GPC6, GULP1, HGF, KCNAB1, KCNH7, LPP, MCOLN3, NELL1, NKAIN2, NKAIN3, NRSN1, P3H2, PARD3, PCDH15, PCED1B, PDE1C, PTPN14, RAB27B, RERG, RYR3, SAMD5, SASH1, SHC3, SLC35F1, SPOCK3, SPON1, TENM3, TOX, TRPC5, TRPM3, UNC13C
Column: 41421_2022_506_MOESM8_ESM.xlsx-Weighted_genes-Unnamed_104
Caption: and VGLL3 neuronal cell types were highly conserved in mammals (Fig. 4d; Supplementary Fig. **S7**)  Supplementary Table S7

Genes (50): ADCY2, AFF2, AKAP13, ANO3, ASIC2, BDNF, CACNA1A, CDH4, COL19A1, COL26A1, DCSTAMP, DNM3, DOK6, EPHA5, FHOD3, FIGN, FRAS1, FSTL4, GALNTL6, GPC6, GREB1L, GRIA4, GULP1, KCND2, KCNH7, KCNN2, KCTD8, KLF12, LDB2, MAML3, MPP7, NECAB1, NKAIN2, NKAIN3, NRXN3, PCDH15, PDE1C, PIP5K1B, PKNOX2, PLCG2, PRKG1, PTPRZ1, RGS20, RPS6KA2, SNTG1, ST6GALNAC5, TEK, TRPM3, ZEB1, ZFPM2
Column: 41421_2022_506_MOESM8_ESM.xlsx-Weighted_genes-Unnamed_105
Caption: and VGLL3 neuronal cell types were highly conserved in mammals (Fig. 4d; Supplementary Fig. **S7**)  Supplementary Table S7

Genes (50): ADAMTS16, ALCAM, ANTXR2, ATP8B1, B3GLCT, BMPER, CCDC85A, CDH20, CUX2, DACH1, ENTREP2, GAB1, GABRG3, GALNT13, GALNT14, GPR137C, GRM3, GUCY1A1, KCNH5, KLHL32, LRRN1, MYO16, MYRIP, NCALD, NTNG1, NXPH1, PAM, PARD3, PKNOX2, PRELID2, RASGEF1C, RERG, RGS6, RIT2, SFMBT2, SGCD, SHISA9, SLC24A4, SPON1, SRGAP1, SRRM4, ST3GAL6, STAT4, STXBP6, THSD4, TMEM163, TOX, TRMT9B, TRPC5, ZFHX3
Column: 41421_2022_506_MOESM8_ESM.xlsx-Weighted_genes-Unnamed_106
Caption: and VGLL3 neuronal cell types were highly conserved in mammals (Fig. 4d; Supplementary Fig. **S7**)  Supplementary Table S7

Genes (50): ARL15, ATP8B1, BRINP3, CCDC85A, CDH20, CLSTN2, COL4A1, COL4A2, DCC, DPP10, EDIL3, FRMD3, GAB2, GABRB2, GABRG3, GHR, GRM3, GUCY1A1, HS3ST4, IL1RAPL2, KCNH5, KCNH7, KLHL32, LRRK1, LRRN1, LUZP2, MAN2A1, NTNG1, OLFM3, OPRM1, OSBPL10, PARM1, PCDH15, PCED1B, PDE3B, PDZRN3, PDZRN4, PPM1L, RORB, SCN9A, SEMA3A, SLC24A2, SLC44A5, SPATS2L, STARD13, TLL1, TOX, TTC39C, UNC13C, UNC5D
Column: 41421_2022_506_MOESM8_ESM.xlsx-Weighted_genes-Unnamed_107
Caption: and VGLL3 neuronal cell types were highly conserved in mammals (Fig. 4d; Supplementary Fig. **S7**)  Supplementary Table S7

Genes (50): ALCAM, ANTXR2, ARHGAP29, ARSJ, BMPER, CDH11, CDH6, COBLL1, COL11A1, CPNE8, EGLN3, EPB41L2, FAM13A, GHR, GLRA2, GNG4, GRIK1, GRM3, GUCY1A1, GULP1, HTR2A, HTR7, IL1RAPL2, KCNAB1, KCNH5, KCNK1, KCNK2, LMO4, LUZP2, NCALD, NECTIN3, NRSN1, PDE10A, PDE1C, PDZRN3, PHYHIPL, PLS3, PRKCB, PTPN13, RORB, RUNX1T1, SAMD5, SASH1, SEMA3A, SLC35F1, TOX, TRHDE, TRPC5, TSHZ2, VSNL1
Column: 41421_2022_506_MOESM8_ESM.xlsx-Weighted_genes-Unnamed_108
Caption: and VGLL3 neuronal cell types were highly conserved in mammals (Fig. 4d; Supplementary Fig. **S7**)  Supplementary Table S7

Paper: PMC9929086 (part 7 of 11)
